Paper: PMC11026524
Gene lists read by software from the paper's tables and supplementary files (Rummagene). Names were converted to human gene symbols, whatever the organism studied; row order is not kept.

Column: 41467_2024_47661_MOESM4_ESM.xlsx-source_data_Figure_3d-Gene
Genes (2043): AAGAB AAR2 AARS1 AATF ABCE1 ABCF1 ABCF2 ABHD17A ABRACL ABT1 ACAD9 ACBD6 ACLY ACO2 ACOT13 ACP1 ACP2 ACTB ACTG1 ACTN4 ACTR1A ACTR1B ACTR2 ADAM15 ADAMTS1 ADAR ADCY3 ADD1 ADGRE5 ADGRL2 ADH5 ADI1 ADIPOR1 ADIPOR2 ADISSP ADPGK ADPRS AFG3L2 AGPAT1 AGPAT2 AGRN AGTRAP AHCY AHCYL1 AHSA1 AIFM1 AIG1 AIMP2 AK1 AK2 AKAP1 AKAP12 AKIRIN2 AKR1A1 AKR1B1 AKT1 AKT1S1 AKT2 ALDH18A1 ALG3 ALKBH2 AMD1 AMPD2 AMZ2 ANAPC11 ANAPC16 ANAPC5 ANAPC7 ANP32A ANP32B ANP32E ANTKMT ANXA11 ANXA6 ANXA7 AP1B1 AP1M1 AP2A1 AP2A2 AP2B1 AP2S1 AP3D1 AP3S1 APEH APEX1 APH1A APLP2 APMAP APP ARF1 ARF4 ARF5 ARFGAP1 ARFGAP2 ARFIP2 ARGLU1 ARHGDIA ARHGDIG ARIH2 ARL3 ARL6IP1 ARL6IP5 ARL6IP6 ARLN ARMC10 ARMC6 ARPC1B ARPC2 ARPC5L ARRB2 ASB6 ASCC2 ASNS ATAD3B ATF4 ATG13 ATG9A ATP13A1 ATP1A1 ATP1B3 ATP2A2 ATP5F1D ATP5MJ ATP5PF ATP6AP1 ATP6AP2 ATP6V0C ATP6V0E1 ATP6V1A ATP6V1E1 ATP6V1F ATP6V1G1 ATPAF1 ATRAID ATXN2L AUP1 AURKA AURKAIP1 B2M B3GALT6 B3GAT3 B4GALT2 B4GALT3 B4GAT1 BABAM1 BACE2 BAD BANF1 BAP1 BASP1 BAX BAZ1B BBLN BCAS2 BCAT2 BCKDHA BCKDK BCL2L12 BCL2L2-PABPN1 BCOR BCS1L BEX4 BFAR BIRC5 BLCAP BLMH BLOC1S4 BLTP2 BLVRA BMP7 BOD1 BOP1 BRAT1 BRD2 BRI3 BRK1 BRMS1 BSG BTBD1 BTBD2 BTBD6 BTF3 BTG2 BTG3 BUB3 BYSL BZW2 C11orf58 C12orf75 C14orf119 C15orf61 C19orf53 C1orf122 C1orf35 C1orf52 C5orf15 C6orf120 C8orf33 CA2 CACYBP CAD CALM1 CALM2 CALM3 CALR CAMK1 CAMLG CAND1 CANT1 CANX CAP1 CAPN1 CAPN15 CAPN2 CAPNS1 CAPRIN1 CAPZA1 CARHSP1 CARM1 CBR1 CBX1 CBX3 CBX4 CBX5 CCAR2 CCDC12 CCDC124 CCDC127 CCDC167 CCDC28B CCDC47 CCDC59 CCDC85B CCDC86 CCM2 CCNA2 CCNB1 CCNB1IP1 CCNC CCNDBP1 CCNG1 CCNI CCNQ CCT6A CCT7 CD151 CD164 CD276 CD2BP2 CD320 CD47 CD59 CD81 CDC123 CDC16 CDC20 CDC25B CDC34 CDC37 CDC42 CDC42EP1 CDCA3 CDCA5 CDCA8 CDIPT CDK1 CDK16 CDK2AP1 CDK4 CDK5RAP1 CDKN1A CDKN2C CDKN3 CDT1 CDV3 CENPB CENPM CENPV CENPW CENPX CERCAM CERS2 CFAP20 CFAP298-TCP10L CFL1 CHAF1A CHAF1B CHCHD1 CHCHD10 CHCHD3 CHCHD5 CHD8 CHERP CHID1 CHLSN CHMP4B CHMP5 CHPT1 CHRNA5 CHTOP CHURC1 CIAO1 CIAO2A CIAPIN1 CINP CISD1 CISD3 CITED2 CKAP4 CKAP5 CKB CLCN7 CLIC1 CLK2 CLN3 CLN6 CLNS1A CLPP CLPTM1 CLPTM1L CLSTN1 CLTA CLTC CLU CLUH CMBL CMC1 CMC2 CMSS1 CMTM7 CNBP CNIH1 CNIH4 CNOT1 CNOT3 CNPY3 COA3 COA4 COA6 COASY COCH COG2 COL18A1 COL2A1 COL4A1 COL4A2 COLGALT1 COMMD4 COMMD6 COMMD7 COMMD9 COMT COMTD1 COPA COPB1 COPB2 COPG1 COPRS COPS4 COPS5 COPS6 COPS7A COPS7B COPS9 COQ8A CORO1C COX14 COX4I1 COX6A1 COX7A2L CPE CPNE1 CPSF3 CPSF4 CPSF6 CPSF7 CREG1 CRELD2 CRLS1 CRTAP CS CSDE1 CSE1L CSK CSNK1A1 CSNK1D CSNK1G2 CSRP2 CST3 CSTB CTBP1 CTBP2 CTDNEP1 CTNNA1 CTNNAL1 CTNNB1 CTPS1 CTSA CTSB CTSC CTSD CTSL CTXN1 CUEDC2 CUL1 CUL4A CUTA CYB561D2 CYB5A CYB5B CYB5R3 CYBA CYCS CYFIP1 CYFIP2 CYSTM1 CZIB DAD1 DAP3 DAXX DAZAP1 DBI DBN1 DBNL DCAF7 DCTD DCTPP1 DCUN1D5 DDA1 DDB1 DDIT4 DDRGK1 DDT DDX11 DDX17 DDX18 DDX21 DDX23 DDX24 DDX39A DDX3X DDX41 DDX47 DDX49 DDX5 DDX54 DDX56 DEAF1 DEGS1 DEK DENR DERL1 DERL2 DERPC DESI1 DGCR6L DHCR24 DHCR7 DHPS DHX15 DHX30 DIABLO DIAPH1 DIPK1B DLD DLST DMAC1 DMAC2 DMKN DNAAF3 DNAAF5 DNAJA1 DNAJA3 DNAJB1 DNAJB11 DNAJC12 DNAJC7 DNAJC8 DNAJC9 DNM2 DNMT1 DNPH1 DNTTIP1 DPAGT1 DPCD DPH1 DPH2 DPH5 DPH7 DPM2 DPM3 DRG1 DRG2 DROSHA DSP DTD1 DTYMK DUS1L DUSP14 DVL1 DYNC2I2 DYNLL1 DYNLRB1 DYNLT1 E2F4 EBP EBPL ECHS1 ECI1 ECI2 ECPAS EDF1 EEF1A1 EEF1A2 EEF1AKMT4 EEF1B2 EEF1D EEF1E1 EEF2 EFTUD2 EI24 EID1 EIF1 EIF1AX EIF1B EIF2AK1 EIF2B1 EIF2B2 EIF2B5 EIF2D EIF2S1 EIF2S2 EIF2S3 EIF3A EIF3B EIF3F EIF3H EIF3I EIF3J EIF3L EIF4A2 EIF4A3 EIF4B EIF4EBP1 EIF4EBP2 EIF4G1 EIF4G2 EIF5 EIF5B EIF6 ELAC2 ELAVL1 ELOA ELOF1 ELOVL1 ELOVL5 ELP1 EMC1 EMC10 EMC3 EMC4 EMC6 EMC8 EMC9 EMG1 ENOPH1 ENSA ENTREP3 EPN1 EPRS1 ERAL1 ERG28 ERI3 ERLIN1 ERP29 ESYT1 ETF1 ETFB EXOC7 EXOSC3 EXOSC4 EXT2 EZR FAIM FAM120A FAM168B FAM174C FAM32A FAM3A FAM50A FAM89B FARSA FARSB FASN FASTKD4 FAT1 FBRS FBRSL1 FBXL15 FBXO22 FBXO5 FBXO7 FBXW11 FBXW5 FDFT1 FDPS FDX1 FEN1 FGFR3 FH FHL1 FIS1 FKBP10 FKBP2 FKBP3 FKBP8 FLAD1 FLNA FLNB FLOT1 FNTA FOXC1 FOXM1 FPGS FRAT2 FSCN1 FSTL1 FTSJ3 FUBP1 FUCA2 FUNDC2 FUOM FURIN FXR2 FYN G3BP1 G6PC3 GABARAPL2 GADD45GIP1 GALNT2 GARS1 GART GAS1 GAS6 GCN1 GDI2 GEMIN4 GEMIN6 GEMIN7 GET1 GFUS GGA2 GINS2 GIPC1 GLA GLB1 GLMP GLO1 GLOD4 GLRX3 GLRX5 GLT8D1 GLUL GMNN GMPPA GMPR2 GMPS GNA11 GNAI3 GNAS GNB1 GNB2 GNL2 GNPAT GOLM1 GORASP2 GOT2 GPAA1 GPAT4 GPATCH4 GPN1 GPR108 GPS1 GPX1 GRAMD1A GRB2 GRHPR GRINA GRK6 GRN GRPEL1 GRSF1 GRWD1 GSPT1 GSTK1 GSTM3 GSTO1 GTF2B GTF2E2 GTF2F1 GTF2H5 GTF3A GTF3C1 GTF3C2 GTF3C5 GTPBP6 GUK1 GUSB GYG1 H1-10 H2AX H2AZ1 H2AZ2 H2BC12 H3-3B HACD3 HACL2 HADHA HADHB HAGH HARS1 HAT1 HAUS7 HCFC1R1 HDAC1 HDAC2 HDAC3 HDDC2 HDDC3 HDGF HDHD5 HDLBP HEATR1 HEBP1 HES1 HES4 HEY1 HIGD2A HINT1 HINT2 HIRIP3 HK1 HLA-A HLA-DPA1 HLA-DPB1 HLA-E HM13 HMBS HMCES HMG20B HMGA1 HMGB1 HMGCR HMGN2 HMGN3 HMGN4 HMOX2 HNRNPA0 HNRNPA1 HNRNPA2B1 HNRNPA3 HNRNPAB HNRNPDL HNRNPF HNRNPH1 HNRNPL HNRNPM HNRNPR HNRNPU HNRNPUL1 HOMER2 HOXA10 HOXD13 HPS6 HRAS HSBP1 HSD17B12 HSF1 HSP90AA1 HSP90AB1 HSP90B1 HSPA1B HSPA4 HSPA5 HSPA8 HSPA9 HSPBP1 HSPD1 HTRA2 HUWE1 IARS2 ICMT ID2 ID3 ID4 IDH3A IDH3B IER5 IFNGR1 IFNGR2 IFRD2 IGF2BP1 IGF2BP2 IGF2R ILF2 ILF3 ILK IMMT IMP3 IMP4 IMPDH1 INO80E INSIG1 INTS1 INTS10 INTS11 INTS14 INTS3 IPO4 IPO5 IPO7 IPO9 IRAK1 IRF2BP1 IRF2BP2 IRF3 ISCA2 ISCU ISOC1 ISOC2 IST1 ISYNA1 ITGAE ITGB1 ITGB1BP1 ITM2B ITM2C JAGN1 JAM3 JMJD4 JMJD8 JPT1 JPT2 JTB JUN JUND KAT2A KATNB1 KCTD12 KDELR1 KDELR2 KDM1A KEAP1 KGD4 KHDRBS1 KHSRP KIAA0930 KIAA2013 KIF20A KIF22 KIF2C KLF4 KLHDC2 KLHDC3 KNSTRN KPNA2 KPNB1 KRT18 KXD1 L3MBTL2 LAMC1 LAMP1 LAMTOR1 LAMTOR2 LAMTOR4 LAP3 LARP1 LARS1 LBHD1 LBR LDHA LGALS3BP LGMN LINGO1 LMAN1 LMAN2 LMAN2L LMF2 LMNB1 LMNB2 LMO4 LONP1 LPCAT1 LRATD2 LRP3 LRP5 LRPAP1 LRPPRC LRR1 LRRC41 LRRC42 LRRC59 LRWD1 LSM1 LSM10 LSM3 LSM4 LSM7 LSM8 LSS LTAP1 LTV1 LUC7L2 LUC7L3 LY6E LYPLA2 LYRM4 M6PR MACROH2A2 MAD2L1 MAD2L2 MAEA MAF1 MAGED2 MAGEF1 MAGOH MAIP1 MALSU1 MAN1B1 MAN2B1 MANBAL MANF MAP2K2 MAP4 MAPK12 MAPK3 MAPKAP1 MAPKAPK5 MAPRE1 MARCHF6 MARCKS MARCKSL1 MARS1 MARVELD1 MATR3 MAZ MBD3 MBTPS1 MCAT MCL1 MCM2 MCM3 MCM3AP MCM4 MCM5 MCM6 MCRIP1 MCRIP2 MCRS1 MDC1 MEA1 MECR MED10 MED11 MED16 MED24 MED28 MEN1 MEPCE MESD METAP1 METAP2 METRN METTL23 METTL26 METTL9 MFGE8 MFN2 MGAT1 MGAT2 MGAT4B MICALL1 MICOS13 MICU1 MID1IP1 MIEN1 MINPP1 MKKS MKNK2 MLEC MLF2 MLST8 MLX MOGS MORF4L1 MORF4L2 MOV10 MPDU1 MPG MPI MPLKIP MPST MPV17 MRFAP1 MRFAP1L1 MRM2 MRM3 MRPL10 MRPL11 MRPL12 MRPL14 MRPL15 MRPL16 MRPL17 MRPL18 MRPL20 MRPL27 MRPL28 MRPL3 MRPL32 MRPL33 MRPL34 MRPL36 MRPL37 MRPL38 MRPL4 MRPL40 MRPL41 MRPL43 MRPL45 MRPL46 MRPL49 MRPL51 MRPL53 MRPL54 MRPL55 MRPL57 MRPL58 MRPL9 MRPS11 MRPS12 MRPS14 MRPS16 MRPS17 MRPS18A MRPS18B MRPS2 MRPS21 MRPS23 MRPS25 MRPS26 MRPS27 MRPS28 MRPS30 MRPS33 MRPS34 MRPS5 MRPS6 MRPS7 MRTO4 MSH6 MSL1 MSMO1 MTA1 MTCH1 MTDH MTFP1 MTG1 MTHFD2 MTLN MTX1 MTX2 MVB12A MXD4 MYBBP1A MYBL2 MYC MYDGF MYH10 MYH9 MYL12A MYL12B MYL6B MZT2A MZT2B NAA10 NAA20 NABP2 NANS NAP1L4 NAPA NARF NAT10 NAT14 NAXE NBDY NCAPD2 NCAPG2 NCAPH2 NCBP2 NCBP2AS2 NCLN NCSTN NDC1 NDFIP2 NDUFA2 NDUFA8 NDUFAF4 NDUFAF8 NDUFB7 NDUFS1 NDUFV3 NECAP2 NECTIN2 NEDD8 NEFL NEFM NELFB NELFCD NENF NEU1 NFE2L1 NFYC NGRN NHP2 NIFK NIPA2 NIPSNAP1 NIPSNAP2 NKIRAS2 NKX2-5 NLE1 NME1 NME1-NME2 NME3 NME4 NMT1 NOA1 NOB1 NOC2L NOL10 NOL11 NOL12 NOLC1 NONO NOP10 NOP14 NOP16 NOP2 NOP56 NOPCHAP1 NPEPPS NPTN NR2F6 NRARP NRGN NSA2 NSDHL NSMF NSUN2 NSUN5 NT5C NT5C3B NT5DC2 NTHL1 NTMT1 NTPCR NUBP2 NUCB1 NUCKS1 NUCLEOLIN NUDC NUDCD2 NUDT1 NUDT5 NUMA1 NUP160 NUP188 NUP205 NUP210 NUP37 NUP62 NUS1 NUTF2 NVL NXF1 OAF OAT OAZ2 OGFR OGT OLA1 ORMDL2 OS9 OST4 OSTC OTUB1 OXA1L P3H1 P3H3 P3H4 P4HB PA2G4 PABPC1 PABPC4 PAGR1 PAICS PAIP2 PAK4 PARK7 PARL PAXX PCBD1 PCBP1 PCBP2 PCID2 PCMT1 PCNA PCNT PCSK1N PDCD11 PDCD2 PDCD2L PDCD6 PDCD6IP PDF PDHB PDIA3 PDIA4 PDIA6 PDRG1 PDXP PDZD11 PEBP1 PEDS1-UBE2V1 PEF1 PEMT PERP PES1 PEX14 PFDN1 PFDN5 PFKL PFKP PFN1 PFN2 PGD PGLS PGM1 PGP PGRMC1 PGRMC2 PHB1 PHB2 PHC2 PHF19 PHF23 PHF5A PHKG2 PHLDA3 PI4KB PIEZO1 PIGC PIGH PIGP PIGS PIGY PIK3R2 PIM3 PIN1 PIP4P1 PIP5K1A PITX1 PKM PKMYT1 PKN1 PLD3 PLEKHJ1 PLK1 PLOD1 PLOD3 PLS3 PLXNB2 PMF1 PMPCA PNKD PNMA1 PNP PNPLA2 PODXL2 POLA2 POLD1 POLDIP2 POLDIP3 POLE3 POLG POLR1C POLR1D POLR2C POLR2D POLR2E POLR2H POLR3D POLR3E POLR3H POMGNT1 POMGNT2 POP4 POP5 POP7 POR PPDPF PPIB PPIE PPIF PPIL1 PPM1G PPP1CA PPP1CB PPP1CC PPP1R14B PPP1R35 PPP1R7 PPP1R8 PPP2CA PPP2CB PPP2R2A PPP2R5D PPP4C PPT1 PPT2 PRC1 PRCC PRCP PREB PRKAR2A PRKCSH PRKDC PRMT2IP PRMT5 PROCR PRPF19 PRPF3 PRPF31 PRPF38A PRPF4 PRPF8 PRR13 PRR14 PRSS23 PSAP PSAT1 PSMA2 PSMA4 PSMA5 PSMA6 PSMB1 PSMB10 PSMB4 PSMB5 PSMB7 PSMC6 PSMD1 PSMD11 PSMD13 PSMD2 PSMD4 PSMD6 PSMD7 PSMD8 PSMD9 PSME3 PSMG3 PSRC1 PTBP1 PTCD3 PTDSS1 PTDSS2 PTGES2 PTGFRN PTK7 PTMA PTP4A1 PTP4A2 PTPMT1 PTPRF PTRH2 PTTG1IP PUF60 PUM1 PUS1 PUSL1 PWP1 PXMP2 PYCR1 PYCR2 PYGL QARS1 QRICH1 QTRT1 R3HCC1 RAB11B RAB14 RAB1A RAB1B RAB2A RAB32 RAB34 RAB4A RAB7A RAB8A RAB9A RABEPK RABL6 RAC1 RACGAP1 RACK1 RAD21 RAD23B RAD51C RAE1 RAF1 RALGDS RAN RANBP1 RANBP3 RANGAP1 RANGRF RAVER1 RBBP4 RBM10 RBM12 RBM14 RBM14-RBM4 RBM17 RBM22 RBM23 RBM3 RBM5 RBM8A RCC1 RCC1L RCC2 RCN1 RCN2 RDH11 REEP2 REEP4 REEP5 RELA REPIN1 RER1 REXO4 RFC2 RFC5 RFT1 RFXANK RGS10 RHBDD2 RHEB RHOA RHOB RHOC RHOG RHOT2 RIC8A RING1 RNASEH2A RNASEH2C RNASET2 RNF114 RNF126 RNF130 RNF167 RNF187 RNF220 RNF26 RNF40 RNF7 RNH1 RNPEP RPA1 RPF1 RPF2 RPL13 RPL13A RPL15 RPL21 RPL22L1 RPL26L1 RPL27A RPL29 RPL3 RPL35 RPL36 RPL36A-HNRNPH2 RPL36AL RPL39L RPL4 RPL41 RPL6 RPL7L1 RPN1 RPP25L RPS15A RPS16 RPS19BP1 RPS24 RPSA RPSA2 RPUSD1 RPUSD3 RRM1 RRM2 RRP1 RRP1B RRP36 RRP7A RSAD1 RSL1D1 RSL24D1 RTCA RTCB RTF2 RTL8A RTL8C RTN3 RTN4 RTRAF RUSC1 RUVBL1 RUVBL2 RWDD1 S100A10 S100A13 SAC3D1 SAE1 SAMM50 SAP30 SAP30BP SAR1A SARAF SARS1 SAT2 SBDS SBF1 SCAMP3 SCAND1 SCAP SCARB1 SCARB2 SCARF2 SCCPDH SCD SCO2 SCP2 SCRIB SDCBP SDF2 SDF2L1 SDF4 SDHAF3 SDHC SDHD SDR39U1 SEC11A SEC13 SEC31A SEC61A1 SEC61B SELENOK SELENOM SELENOO SENP3 SEPHS2 SEPTIN2 SERBP1 SERGEF SERINC1 SERINC3 SERP1 SERPINH1 SESN1 SET SETD1A SF1 SF3A1 SF3A2 SF3A3 SF3B1 SF3B2 SF3B3 SF3B4 SF3B5 SF3B6 SFPQ SFXN4 SGTA SH3GL1 SHISA5 SHKBP1 SHMT2 SIGIRR SIGMAR1 SIVA1 SKP1 SKP2 SLBP SLC16A1 SLC19A1 SLC1A5 SLC20A1 SLC25A1 SLC25A11 SLC25A17 SLC25A3 SLC25A38 SLC25A39 SLC25A4 SLC25A5 SLC25A6 SLC27A4 SLC29A1 SLC29A2 SLC2A1 SLC2A4RG SLC33A2 SLC35A4 SLC35B1 SLC35B2 SLC37A4 SLC38A1 SLC39A14 SLC39A4 SLC3A2 SLC5A6 SLC61A1 SLC71A1 SLC71A2 SLC7A1 SLC7A2 SLC7A5 SLIT2 SLX9 SMARCA4 SMARCC1 SMARCD1 SMARCD2 SMC1A SMC4 SMG5 SMIM12 SMIM26 SMIM30 SMIM7 SMPD4 SNAP47 SNAPIN SND1 SNRNP25 SNRNP27 SNRNP40 SNRNP70 SNRPA SNRPB2 SNRPD2 SNRPD3 SNU13 SNW1 SNX1 SNX9 SOD2 SON SORD SPAG7 SPEN SPG21 SPNS1 SPPL3 SPTAN1 SPTBN1 SQLE SQSTM1 SRA1 SRD5A3 SRM SRP19 SRP68 SRP9 SRPK1 SRPRA SRPRB SRSF1 SRSF11 SRSF2 SRSF3 SRSF4 SRSF5 SRSF9 SS18L2 SSBP4 SSNA1 SSR1 SSR2 SSR4 SSU72 ST20-MTHFS STARD7 STAU1 STIP1 STK11 STK25 STMN1 STMP1 STT3B STUB1 STX10 SUGP2 SUMO1 SUMO2 SUMO3 SUN1 SUPT16H SUPT4H1 SUPT6H SUPV3L1 SURF4 SVBP SYMPK SYNCRIP SYNGR1 SYNGR2 SYNJ2BP-COX16 SYPL1 SZRD1 TACO1 TADA3 TAF11 TAF15 TAF1D TAF6 TAF7 TAGLN2 TALDO1 TAP2 TARBP2 TARDBP TARS1 TARS2 TBC1D10B TBC1D9B TBCB TBL2 TBL3 TCEAL4 TCEAL8 TCEAL9 TCF25 TCF3 TCOF1 TCTN3 TELO2 TERF2IP TEX264 TFAM TFDP1 TFG TGIF2-RAB5IF THAP11 THAP7 THOC5 THOP1 THRAP3 TIMCC TIMM10 TIMM13 TIMM17A TIMM21 TIMM22 TIMM23 TIMM44 TIMM50 TIMM8B TIMMDC1 TIMP1 TIPRL TK1 TLE1 TM9SF1 TM9SF2 TM9SF3 TM9SF4 TMBIM6 TMCO1 TMED1 TMED10 TMED2 TMED3 TMED9 TMEM106C TMEM109 TMEM11 TMEM115 TMEM126B TMEM129 TMEM141 TMEM160 TMEM161A TMEM165 TMEM167A TMEM177 TMEM18 TMEM203 TMEM205 TMEM214 TMEM219 TMEM222 TMEM223 TMEM230 TMEM242 TMEM243 TMEM250 TMEM259 TMEM43 TMEM50A TMEM69 TMEM70 TMEM87A TMEM9 TMEM97 TMEM98 TMSB10 TMSB4X TMUB1 TMX2 TNFAIP8L2-SCNM1 TNIP1 TOMM22 TOMM40 TOMM5 TOMM7 TOMM70 TOP2A TOR3A TP53I13 TPD52L1 TPD52L2 TPI1 TPM4 TPRA1 TPT1 TPTEP2-CSNK1E TPX2 TRABD TRAF4 TRAP1 TRAPPC1 TRAPPC3 TRAPPC4 TRAPPC5 TRIAP1 TRIM27 TRIM28 TRIP12 TRIP13 TRIR TRMT1 TRMT10C TRMT2A TRNAU1AP TRPC4AP TRUB2 TSEN34 TSEN54 TSFM TSG101 TSPAN3 TSPAN6 TSPO TSPYL1 TSR1 TSR2 TSR3 TST TTL TTLL12 TTYH3 TUBA1C TUBB TUBB2B TUBB4B TUBB6 TUBG1 TUBGCP2 TUFM TUG1 TXN2 TXNDC12 TXNL1 TXNL4A TYRO3 U2AF2 UBA2 UBA52 UBAC1 UBAC2 UBALD1 UBALD2 UBAP2L UBC UBE2D2 UBE2D3 UBE2E1 UBE2E3 UBE2G2 UBE2I UBE2J2 UBE2K UBE2L3 UBE2N UBE2Q1 UBE2R2 UBE2S UBE2T UBE2V2 UBL4A UBL7 UBQLN2 UBTF UBXN6 UCHL1 UCK2 UCP2 UFC1 UFD1 UMPS UNC45A UNC50 UPF1 UQCC1 UQCC3 UQCR10 UQCRC2 UQCRFS1 UQCRH URGCP-MRPS24 URM1 UROD UROS USF2 USP1 USP14 USP22 USP5 USP9X UTP14A UTP18 UTP4 UTP6 VAMP3 VAT1 VBP1 VCP VDAC1 VDAC3 VIM VKORC1 VMP1 VPS25 VPS28 VPS29 VPS4A VPS51 VPS72 VTI1B WAC WASF1 WBP11 WBP2 WDR1 WDR18 WDR26 WDR3 WDR33 WDR45 WDR46 WDR5 WDR6 WDR77 WDR83OS WIPI2 WLS WTAP XBP1 XPO1 XPO5 XPO6 XRCC6 XTBD1 YARS1 YARS2 YBX1 YBX3 YDJC YEATS4 YIPF2 YIPF3 YKT6 YRDC YTHDF2 YWHAB YWHAE YWHAG YWHAH YWHAQ YY1 ZC3H15 ZCCHC17 ZDHHC16 ZDHHC24 ZDHHC4 ZFP36L2 ZIC2 ZMYND19 ZNF146 ZNF207 ZNF503 ZNF511 ZNF580 ZNF581 ZNF593 ZNF598 ZNF664 ZNF703 ZNF768 ZNF771 ZNHIT1 ZNHIT3 ZNRD2 ZPR1 ZRANB2 ZWINT ZYX

Column: 41467_2024_47661_MOESM4_ESM.xlsx-source_data_Figure_S5c-Gene
Genes (526): ACAD9 ACBD6 ACOT13 ACTB ACTG1 ADIPOR1 ADIPOR2 AGPAT2 AGTRAP AHCY AK2 ALDH18A1 ALG3 ANAPC5 ANP32A ANXA7 AP1M1 AP2B1 AP2S1 APEX1 APH1A APLP2 APMAP APP ARF1 ARLN ARPC2 ARPC5L ATF4 ATP1A1 ATP1B3 ATP2A2 ATP5MJ ATP6V0C ATP6V0E1 ATP6V1F ATP6V1G1 ATRAID AUP1 AURKAIP1 B2M B4GALT2 BAD BANF1 BAP1 BIRC5 BLMH BOP1 BTF3 BUB3 BZW2 C19orf53 CACYBP CALM1 CALM3 CAND1 CANX CAP1 CAPN2 CAPNS1 CAPRIN1 CBR1 CCNB1 CCT6A CCT7 CD151 CD276 CD2BP2 CD320 CD59 CD81 CDCA8 CDIPT CDKN2C CDV3 CENPM CENPV CERS2 CFL1 CHCHD10 CHTOP CIAO1 CKAP5 CKB CLPTM1L COA4 COCH COLGALT1 COMMD4 COPRS COPS6 COX7A2L CSDE1 CSK CST3 CSTB CTBP1 CTNNA1 CUL1 CUTA CYB5R3 CZIB DAD1 DAP3 DBI DCTPP1 DCUN1D5 DDT DDX17 DDX39A DDX5 DDX54 DDX56 DHCR7 DHX15 DIPK1B DNAJC8 DPM2 DPM3 DTYMK DYNLL1 DYNLRB1 EBP ECI1 EDF1 EEF1B2 EFTUD2 EIF1 EIF3B EIF3F EIF3H EIF3L EIF4A2 EIF4A3 EIF4EBP1 EIF5 ELOVL1 EMC10 EMC4 EMC6 ERAL1 ERP29 ETF1 EZR FAM50A FASN FASTKD4 FBXO22 FBXO7 FDFT1 FDPS FHL1 FKBP10 FLNA FSCN1 FYN GARS1 GART GEMIN4 GIPC1 GLO1 GLRX5 GLUL GMNN GNB1 GNB2 GPAA1 GPX1 GRK6 GSPT1 GTF2H5 GTF3A GTF3C5 GTPBP6 GUK1 H2AX H2AZ1 H3-3B HACL2 HADHA HDAC3 HDGF HDLBP HEATR1 HES4 HEY1 HINT1 HLA-A HMG20B HMGA1 HMGN2 HNRNPA1 HNRNPF HSP90AA1 HSP90AB1 HSP90B1 HSPA1B HSPA8 HSPD1 ICMT ID2 ID3 IFNGR2 IFRD2 ILF2 IMP3 IMP4 INSIG1 IPO5 IRAK1 JAGN1 JPT1 JPT2 JTB JUN KAT2A KDELR1 KDM1A KHDRBS1 KHSRP KIF20A KLHDC3 KPNA2 KPNB1 LAMTOR1 LAMTOR4 LBR LDHA LGALS3BP LSM1 LSM4 LTAP1 MAD2L2 MAF1 MANF MAPK3 MAZ MCM3 MCM4 MCM5 MCRS1 MEA1 METAP2 METTL9 MLF2 MORF4L2 MPI MRFAP1 MRPL18 MRPL27 MRPL37 MRPL38 MRPL40 MRPL45 MRPL49 MRPL53 MRPL9 MRPS2 MRPS21 MRPS25 MRPS34 MRPS7 MTCH1 MTHFD2 MXD4 MYBL2 MYC MYL6B MZT2B NABP2 NANS NAT10 NCLN NDUFA2 NDUFB7 NDUFV3 NEFM NENF NGRN NIPSNAP2 NME1 NME1-NME2 NME3 NME4 NOL11 NOLC1 NOP10 NPTN NSUN2 NT5C3B NT5DC2 NUBP2 NUCB1 NUCLEOLIN NUP205 NUTF2 OAT OSTC OTUB1 OXA1L P4HB PAGR1 PAICS PAIP2 PARK7 PCID2 PCMT1 PCNA PDCD6 PDF PDIA3 PDIA4 PDIA6 PDXP PFDN5 PFN1 PFN2 PGRMC1 PHB2 PI4KB PIGY PKM PKN1 PLK1 PLOD1 PLS3 PMF1 PMPCA PNP POLDIP2 POLR1D PPIE PPM1G PPP2R2A PPP4C PPT1 PRC1 PRMT5 PRPF4 PSMA4 PSMA5 PSMB4 PSMB5 PSMB7 PSMD13 PSMD2 PSMD4 PSMD7 PSMD8 PSME3 PSMG3 PTBP1 PTDSS1 PTMA PTP4A2 PTRH2 PTTG1IP PYCR1 QARS1 RAB7A RABL6 RACK1 RAD23B RAE1 RAN RANGAP1 RBM14 RBM14-RBM4 RBM22 RCC2 RCN1 RCN2 RER1 RFC2 RHOA RHOC RNF126 RNF130 RNF167 RNF187 RNF7 RNPEP RPA1 RPL13 RPL27A RPL29 RPL3 RPL4 RPL6 RPS15A RPS24 RPSA RRM1 RRP1B RTF2 RTN3 RTRAF RUVBL1 RUVBL2 RWDD1 SAMM50 SARAF SARS1 SCAND1 SCARB1 SDF4 SDHC SEC11A SEC13 SEC61A1 SELENOK SERP1 SET SF3B2 SF3B3 SFXN4 SHMT2 SIGMAR1 SIVA1 SLBP SLC20A1 SLC25A11 SLC25A3 SLC25A39 SLC3A2 SLC7A5 SMARCD1 SMIM12 SMIM26 SNAPIN SND1 SNRNP25 SNU13 SRD5A3 SRM SRP68 SRP9 SRPRB SRSF1 SRSF2 SRSF9 SS18L2 SSR2 SSR4 SSU72 STARD7 STIP1 STMN1 STUB1 SUPT16H SUPT4H1 SUPV3L1 SYNGR2 TAGLN2 TARDBP TARS1 TCEAL8 TELO2 TGIF2-RAB5IF THOP1 THRAP3 TIMM13 TIMM17A TIMM50 TIMP1 TK1 TM9SF3 TMBIM6 TMED10 TMEM106C TMEM109 TMEM161A TMEM177 TMEM9 TMEM98 TMUB1 TMX2 TOMM5 TPI1 TPT1 TPTEP2-CSNK1E TPX2 TRAPPC1 TRAPPC3 TRAPPC5 TSPAN3 TSPO TUBB TUBB4B TUBB6 TUFM TXN2 TXNDC12 TXNL4A UBAP2L UBC UBE2E3 UBE2L3 UBE2N UCHL1 UQCR10 UQCRH URGCP-MRPS24 USP1 USP22 USP9X VIM VKORC1 VPS51 WDR18 WDR83OS WIPI2 WLS WTAP XBP1 XPO6 XRCC6 YARS1 YBX3 YIPF3 YWHAE ZNF207 ZNHIT3 ZNRD2 ZRANB2 ZWINT
